Gene lists read by software from the paper's tables and supplementary files (Rummagene). Names were converted to human gene symbols, whatever the organism studied; row order is not kept.

Genes (84): SREBF1, TMEM51, RASGRF2, TNFRSF13C, ITPKB, SOX7, CSPG5, H2BC5, TEF, CHADL, SLC24A3, OGFOD2, KTN1, ZNF808, STAT6, CRELD2, TMEM170A, DHX30, TRIM26, SLC26A6, SPATA33, TTC24, LRP1, TRIM40, SFXN2, DRC3, CCDC71, TMEM89, NCKIPSD, RPP21, ANKK1, TRIM10, BCAR1, GLCE, PHACTR1, ZNF697, SREBF2, ACO2, ZBTB39, UQCRC1, FHL5, ALG12, CFDP1, C3orf62, IHO1, RRBP1, WDR6, TJP2, CACNA1A, IP6K2, NAB2, CALCB, TRIM31, RHOF, ZBED4, MAEA, PIM3, KLHDC8B, RDH16, B9D2, UFL1, HHIPL1, REEP3, MEF2D, ZFAND5, ADAMTSL4, RERG, ARL6IP4, SUGCT, FERRY3, CALCA, PRDM16, MRGPRE, HJURP, XKR6, ZC3H7B, CCDC134, PAM, TRPM8, MAP4, L3MBTL2, CELSR3, MED19, PPP2R5A
Column: 10194_2025_Article_2128.nxml-Table_2-Gene

Genes (8): PRDM16, PHACTR1, MEF2D, KCTD10, UFL1, TRPM8, CALCB, TMEM51
Column: 10194_2025_2128_MOESM3_ESM.xlsx-S6-Unnamed_1

Genes (214): R3HDM2, BCAR1, MOV10L1, KIAA0040, TAS1R1, CCDC51, TAC3, L3MBTL2, NRAS, FUT9, USP19, ATP5F1B, ADAMTSL4, PIM3, FAM180B, SLC25A20, CALCB, RNF141, RHOF, INSC, GLI1, PTGES3, SLC45A1, METTL25B, C3orf62, CALR, ZNF860, EDN1, NSD2, NR1H3, IRAG1, CFDP1, VASN, CSDE1, ARHGEF2, PDE3B, PANK4, MYO3B, KLHDC8B, SDR9C7, MYO1A, ACO2, ARPC1B, ADCY6, CELSR3, DESI1, DENND2C, CHADL, FHL5, TMEM170A, DAG1, TTC24, PAM16, CHST6, WBP1L, CCDC71, ASXL1, SREBF1, CDHR4, OSBPL11, BAZ2A, COL7A1, ECM1, RAD23A, TBC1D7, PPP2R5A, IP6K2, NDC1, SLC24A3, CCND2, C3orf52, SQSTM1, DCTN2, MRGPRE, PRIM1, OSBPL10, GRAMD2A, ANKK1, SPATA33, RAB25, DTX3, DHX30, RUNX1T1, CCDC134, GPR63, GJA1, MED19, PRDM16, NAB2, WDR6, CALCA, OXCT2, B4GALNT1, SHISA5, ZBED4, BIRC3, ITPKB, C16orf95, NEMP1, ANP32E, DUT, SH2D2A, AFF1, SPG7, SHMT2, TMEM79, SFXN2, PHACTR1, CAMP, NT5C2, PLEKHM2, CSPG5, PLXNB1, GGT1, ZBTB39, CELF1, SLC35F2, SDK1, UVSSA, GALNT8, CR2, HJURP, CRELD2, DTHD1, BGLAP, SVIL, TPRG1L, PRPF3, FASTKD2, DDI2, SEMA3F, TMEM51, ZNF808, RASGRF2, HHIPL1, ATRIP, NXPH4, HSD17B6, STAT6, RDH16, MAEA, SUGCT, B9D2, LAMB2, RHOA, ISG20L2, PTPN13, KIF5A, MCL1, MAPK11, GLCE, ZNF701, CABP7, ZNF697, HOOK1, SREBF2, ACKR5, SPINK8, PRKAR2A, DRC3, SLC26A6, C1QTNF4, TIGAR, MRPS6, XKR6, ELAPOR2, ALG12, KTN1, CACNA1A, IER2, COXFA4L2, RPS19, CUL5, RASD1, PAM, TSACC, CYP2R1, UFL1, MAST1, BAG5, DDIT3, TTC34, NACA, TSPAN2, EXOC3L1, REEP3, RSPO1, MAP4, MBD6, FERRY3, NTRK1, MEF2D, IRF4, E2F1, UQCRC1, NEIL1, SNX33, TMEM89, LRP1, TEF, POLK, INSRR, ZC3H7B, RERG, CHMP6, ID1, ARHGAP9, TNFRSF13C, LMNA, TOB2, TOP6BL, PCP4L1, STAC3, INHBE
Column: 10194_2025_2128_MOESM3_ESM.xlsx-S8-Unnamed_1

Genes (72): PHACTR1, MAP4, FHOD3, ASTN2, SPRY2, FBXO48, KLHDC8B, CRELD2, MICB, RERG, SMARCC1, TRIM10, CFDP1, ANKK1, DHX30, SUMO1, TMC1, STAT6, SOX7, CALCB, SFXN2, NOL4L, SLC26A6, DRD2, TRPM8, MRGPRE, CELSR3, SUGCT, KITLG, ARL6IP4, FXN, MEF2D, TRIM26, TXNDC5, NCKIPSD, CACNA1A, ZC3H7B, GNB1, ALG12, B9D2, MAEA, NAB2, AGAP5, TJP2, CSPG5, LRP1, TMEM91, SLC24A3, RAI1, CALCA, TRIM40, IP6K2, ADAMTSL4, FHL5, OGFOD2, PINX1, PRDM16, HJURP, TRIM31, ITPKB, KTN1, IHO1, ZBED4, UFL1, H2BC5, RRBP1, ZFAND5, HHIPL1, FBXO46, RDH16, PTX3, RPP21
Column: 10194_2025_2128_MOESM3_ESM.xlsx-S9-Table_S9_Significance_results_of_MAGMA_analysis_of_migraine_and_its_subtypes; 10194_2025_2128_MOESM3_ESM.xlsx-S9-Unnamed_1

Genes (314): NT5C2, NAXE, H4C12, IRAG1, RCE1, TRIM31, RMDN3, AHCY, TIGAR, FGF20, CSPG5, TOP6BL, CHADL, PAM, SPATA33, HSPE1, HOXB1, TRIM10, WDR6, STAT6, BRCA1, CXCR4, IST1, PPIP5K2, HOOK1, ZFAND5, CRELD2, CELSR3, ZNF808, TMEM51, PPP2R5A, TRIM39, ARL6IP4, TSPYL1, CTC1, MEF2D, KCNE2, UBE2D3, TMEM89, PECR, NBEAL1, POLR3H, HSPA13, DMWD, LYSMD1, MRGPRE, PLK2, IGFBP2, C3orf62, DPEP1, IHO1, PPP1R11, PRDM16, TNFRSF13C, ITPKB, CARF, TEF, GPR12, GLS2, MAP4, MIP, CARD9, SMARCC1, EXOSC5, HMGXB3, FBN2, PPP1R18, CDC42SE1, SPINT1, SLC26A6, EHBP1L1, ATP6V0A1, DENND3, RIPOR3, TRIM40, EGFL8, MYO9A, MOBP, NFIX, SNRK, CD55, ANKRD30B, RHOF, OS9, SUGCT, RNF39, ERICH2, NCKIPSD, NOTCH4, NODAL, B9D2, IL23A, NDST2, MRC2, PLA2R1, LY6G5B, GJA1, EIF5B, HLA-C, FERRY3, GRIK4, ZC3H7B, PTBP2, CCNF, PKD1L3, CCS, STAT1, LY6G5C, SVIL, ANKK1, OSBPL10, GLCE, ECM1, ZFP90, METTL1, TNRC6B, ADORA2A, PRDM6, NDUFAF1, MAEA, AGPAT1, RIMS1, SP5, TREX1, FAM107A, DTL, WBP1L, AFF1, LRP4, ASCC3, TRIM26, TMEM14C, DHX8, DRC3, MYO3B, RASSF8, ZDHHC24, TCAF1, PRKAR2A, GP2, NECAB1, ACSF3, POLR1H, ZSWIM8, PHGDH, OGFOD2, C8orf34, GSAP, VARS1, NR2E3, DDX51, RBM4, NEMP1, ACD, C6orf47, PSMB8, CCDC71, ZNF513, CCND2, CSTPP1, CORO7, PAM16, TIMELESS, ERI1, PIM3, IER3, BTN3A3, TAF5, HTRA1, KIAA0040, CPSF3, ICA1L, CR1, ZNF697, DHX30, RPP21, HTR3C, RPAP1, L3MBTL2, HLA-A, FAM3D, REEP3, DNAJA3, CFDP1, FHL5, HJURP, SPATA2L, SOX7, BTN3A1, RMI1, JAG1, EFNA3, RDH16, B3GAT2, NLRP1, TOM1L2, UQCRC1, SETDB1, SFXN2, SLC12A8, ABCC1, CNNM2, BCL2L11, LRP1, H2AZ1, USP19, SLC5A3, ZBED4, STON1, NR1H3, DDAH2, BBS5, RAP1B, TDG, BTN2A2, ADCY10, ASXL1, GLS, PHACTR1, ZBTB39, C1QTNF4, SENP8, CCHCR1, RRBP1, ABCB9, PRMT8, ALG12, PNKP, PMM1, MEI1, ARIH2, GOLGA3, APOM, IP6K2, DMPK, XKR6, RANGAP1, MGAT4A, NCR3, MGAT4B, NEU1, BOLA1, CALCB, SHMT2, CLXN, NFXL1, PTGFRN, SLC24A3, ACO2, FXN, DALRD3, CBY3, OSBPL11, TBX18, NAB2, SLC22A3, BCAR1, HPSE2, UFL1, NOP58, TTC24, MED19, RERG, TMEM170A, ACTR1B, LYG1, CTDSP2, DDR1, XRCC6, CYP17A1, IL15, RUFY2, PLCE1, ZNF860, NADK, NEMP2, NRAS, H2BC5, GAD1, MRPS6, QSER1, RCBTB2, PPT1, HLA-G, SLC6A6, RASGRF2, GLE1, MADD, BLM, NGF, HLA-DRB1, PAPPA, CYB5B, ABCF1, TRIM74, TSPAN2, SREBF1, RETREG3, ACKR5, ALKBH8, SREBF2, DCAF6, CCDC134, SNX33, GABBR1, KIAA2012, HHIPL1, USP8, FAM53A, TJP2, MYO1A, ADAMTSL4, WDR12, MIS12
Column: 10194_2025_2128_MOESM3_ESM.xlsx-S10-Table_S10_Significance_results_of_JTI-PrediXcan_analysis_of_migraine_and_its_subtypes

Genes (315): PPP2R5A, BCL2L11, FBN2, ZNF697, PAPPA, SENP8, PPP1R11, PRDM16, FXN, RDH16, PIM3, TCAF1, TDG, SPATA33, ZDHHC24, SLC22A3, ABCC1, MYO1A, PLK2, STAT6, WDR6, BTN2A2, QSER1, GLE1, CCDC71, OSBPL10, NFXL1, MGAT4B, ACD, DENND3, IRAG1, POLR3H, PMM1, GLS2, RMDN3, RIMS1, HLA-A, MEI1, C8orf34, DRC3, NRAS, H2BC5, IER3, MAP4, ABCB9, IL15, ZC3H7B, ECM1, LYSMD1, BTN3A1, TMEM14C, NR1H3, CHADL, IGFBP2, EXOSC5, TIGAR, ZSWIM8, RANGAP1, MYO3B, ADORA2A, PTBP2, NLRP1, CYP17A1, C1QTNF4, L3MBTL2, HLA-C, PPT1, NAB2, PHACTR1, MYO9A, GRIK4, MRGPRE, RETREG3, NECAB1, ACSF3, BTN3A3, NT5C2, PAM, CTC1, STAT1, MOBP, PKD1L3, UBE2D3, DMPK, STON1, RCBTB2, NR2E3, CLXN, PPP1R18, RHOF, NCR3, CD55, FAM53A, TMEM170A, CARF, RUFY2, DHX30, C3orf62, SHMT2, RASSF8, SETDB1, SOX7, PPIP5K2, METTL1, RBM4, TOP6BL, NAXE, JAG1, DNAJA3, XRCC6, TRIM40, WBP1L, SP5, RPP21, ZFP90, APOM, TNRC6B, HMGXB3, GLCE, FHL5, KIAA2012, PTGFRN, ABCF1, USP8, UFL1, TAF5, SLC12A8, ACTR1B, H2AZ1, RAP1B, ZNF860, PSMB8, KIAA0040, NEMP1, TREX1, SNX33, DMWD, ANKK1, NADK, ADCY10, NGF, TJP2, UQCRC1, OGFOD2, HHIPL1, MRC2, MIP, VARS1, HTRA1, BLM, HLA-DRB1, MGAT4A, TBX18, NOP58, CYB5B, MEF2D, GP2, SLC6A6, TRIM39, LY6G5C, CRELD2, PHGDH, TRIM74, IHO1, CNNM2, MIS12, EGFL8, IP6K2, SLC5A3, DTL, AGPAT1, SFXN2, ACKR5, DHX8, CALCB, SPATA2L, RPAP1, LRP4, NCKIPSD, PRMT8, ZBTB39, CR1, NEU1, ITPKB, TBC1D7, SVIL, GABBR1, NODAL, GOLGA3, CELSR3, HTR3C, SLC26A6, TSPAN2, BOLA1, SUGCT, ERI1, OS9, ARIH2, PRDM6, LRP1, CSTPP1, GSAP, SLC24A3, ZNF513, CCND2, REEP3, ERICH2, B9D2, CFDP1, MED19, FERRY3, XKR6, WDR12, CSPG5, GLS, ZBED4, CARD9, ALG12, NFIX, HLA-G, CTDSP2, TRIM31, PRKAR2A, MRPS6, H4C12, FAM107A, TMEM51, TMEM89, HOOK1, SREBF2, TEF, B3GAT2, ZFAND5, CPSF3, LY6G5B, RRBP1, TSPYL1, AFF1, IST1, EFNA3, USP19, NBEAL1, C6orf47, CCNF, SREBF1, TNFRSF13C, RIPOR3, PNKP, SMARCC1, OSBPL11, ATP6V0A1, BBS5, RMI1, PLCE1, HSPA13, FGF20, ZNF808, DALRD3, POLR1H, BRCA1, CCHCR1, ANKRD30B, RASGRF2, RCE1, MAEA, DDX51, DCAF6, IL23A, TOM1L2, SPINT1, ASXL1, PAM16, PECR, KCNE2, EIF5B, SNRK, BCAR1, ASCC3, MADD, NOTCH4, NEMP2, RERG, FAM3D, CORO7, NDST2, TTC24, TRIM10, GPR12, HOXB1, ICA1L, GAD1, DPEP1, LYG1, RNF39, ADAMTSL4, TIMELESS, HSPE1, CCDC134, DDAH2, EHBP1L1, CDC42SE1, TRIM26, CXCR4, NDUFAF1, ACO2, CBY3, HPSE2, HJURP, ALKBH8, GJA1, CCS, DDR1, ARL6IP4, AHCY, PLA2R1
Column: 10194_2025_2128_MOESM3_ESM.xlsx-S10-Unnamed_1

Paper: PMC12360011
